Gene lists read by software from the paper's tables and supplementary files (Rummagene). Names were converted to human gene symbols, whatever the organism studied; row order is not kept.

Genes (12): NUB1, YWHAZ, SDC4, ITIH1, ATRN, PRAP1, CXCL10, SNRPD3, ZBTB20, MRPL30, LAMP2, CHST2
Column: DataSheet1.docx-0-Gene

Paper: PMC12753916
